Paper: PMC12375041
Source: Rummagene, which extracts columns of genes from supplementary tables. Genes are given as human symbols even where the study used another organism, and not in the table's order.

Column: 41467_2025_63017_MOESM4_ESM.xlsx-F6_A_overGrowth_BMMSC-geneName
Genes (1390): VCL BLM POLR2E FAM168A STOM MTRF1 ZNF79 NUP58 ANAPC11 DNAJC10 ARHGAP24 GTF2IRD2 CNIH3 DBN1 NT5DC1 ITGA3 MCF2L2 VMP1 RASAL2 ANAPC5 ZFAND3 SUGCT TMEM135 RGL1 POU2F2 RNF126 EDA2R USP47 RNF115 CRKL GBA2 PCTP FAM222B ROCK1 GPN1 ARHGEF12 PDE4D CYRIB SUCLG2 PAN3 GPS1 CDKAL1 SMG7 UBE2I DHX37 PPARG MLLT1 FMNL2 EHBP1L1 MYO9B SLC44A1 TENM2 NAALADL2 EDC3 ZNF652 RPA1 CNN2 ZNF225 ACBD6 CDCP1 BIRC6 MAGI2 ABCA10 MXRA7 SH3RF1 TBCD ATP6V0A1 DIAPH2 ITFG1 SNX13 NSF FER RAB40C HNRNPH1 HELLS ARHGAP21 POLR1C GRIA1 XPR1 PDE4B GRIK2 PIEZO1 MLLT6 CADPS PLD1 MARCHF3 HNRNPUL1 EHD4 C11orf65 CCDC57 ZNF618 RNF213 NELFB ATP10D MEF2A ATRNL1 FOXK2 TMCC3 EIF4G1 SLC30A9 FBXL2 CFDP1 ZNF250 TBC1D5 GNG7 TPM2 DIS3L2 TMEM120B NUP214 ELL2 ATG5 TROAP INTS11 IL15 EIF2B3 ZNF276 COL7A1 DIP2A JAK2 STK4 LARP4B RPTOR GALNT7 P4HB NAA38 RBM6 SIN3B ARID2 LARP1 SNTB2 CHLSN RANBP3 FMNL3 SAP30BP EFNB2 DDAH1 ZNFX1 UVRAG MACROD2 WDFY3 MCM3AP USP14 PPP4C MSRB3 VAC14 KMT2D RPS2 CEP112 MICAL2 POLD1 CLIC4 FAM185A VPS52 LMBR1 RFFL RCOR3 EXOC4 KIF13B NLK ANAPC2 PCCA UBR1 USO1 CUL9 PBX2 CUBN CDK10 TP53BP1 RBL1 BICC1 LAMA2 SPG11 DOCK7 PRRC1 TUSC3 PRR16 RHOA CACNA2D1 BNC2 SART1 M1AP ARHGAP10 MSH5 FXR2 MTOR SCRIB ADK SCAPER DDX6 DFFA NR6A1 TNPO1 CBFB YWHAE SKIC3 CANX UBE2G1 PHF14 USP54 PRKAR2A IP6K2 LURAP1L NSD3 LMBR1L ZC3H18 DVL1 CDC5L MID1 IARS1 EEF2 NTM CCND1 EIPR1 SPAG9 TMEM184B SEPTIN2 CIRBP METTL25 TTLL5 CDH2 LUC7L PKMYT1 C6orf89 RNPS1 MED27 BACH1 INSC ARID3A RIPK2 PRPF6 CDC42BPA SLC25A25 CLPTM1 PHF20 PCNX1 LARP4 BMPR1A PDE7B MPP3 DEAF1 NDUFV2 CIT RNF121 NKAIN2 ST3GAL3 KPNA6 FNDC3B ANXA4 SGCD MRPL14 ROR1 TIMP2 HOMER1 CHM MMP16 RAPGEF6 RAI1 CWC25 FRMD6 ADAMTS12 GAK STAT1 KANSL3 RNF216 ADAMTSL1 PPP6R3 ARHGAP32 UMAD1 SIRT3 PCNT CPS1 STK38 UIMC1 HJV GLS ESYT1 MEF2C MTPN ZMYND8 EZH1 GPATCH8 TENM3 CHN1 VGLL4 GTF2IRD1 ZNF280D WDR17 PPP3CA EML1 BABAM2 TAF2 MGA CCSER2 UAP1L1 GJC1 CHEK1 FAM193B EPHB2 KIFC3 TRERF1 SMURF2 MTBP CLMP MAPKAP1 CCM2 VRK2 PWWP3A ANKIB1 BACH2 SPG7 PTK2 SZT2 MFSD11 EIF4G3 TMEM259 ERCC2 RBM33 ITGA2 CCT3 SUPT3H DIP2B MNAT1 STAM CAPN15 MBOAT2 WDR36 ILRUN REXO1 UBE2J2 ARID4B TMEM131 PRMT1 KIDINS220 NPEPPS DAG1 ALDH16A1 UBE2D2 DNM3 APP HORMAD2 POLD2 OCRL DNAJC7 FBXL13 SPRYD3 HMCN1 PRPF8 BCAS3 CYFIP2 SIK3 PRRC2A PPP1R13B FOXM1 PALM2AKAP2 TTC27 EHMT1 EHMT2 LRP1 BAHCC1 NRG1 ETF1 ETNK1 EPS8 THADA DCAF5 NEMP1 PTPRK RELA SETX TOP2A EFR3A ZZEF1 SPIDR NEDD4 GANAB TOP3A FMN2 CDC16 COL6A2 THSD4 TLE5 MTHFD2L TOP6BL LOXL2 MEF2D NUP54 TXNRD3 DNAAF9 MOSMO CNST HDAC1 WHAMM SSU72 STIP1 CLASP2 CS AMMECR1 CERT1 CTPS1 DCUN1D5 USP10 TRPS1 AP4E1 BMAL2 SMG6 SH3PXD2B ST7L CPEB4 ITPR2 UBE2E2 CCDC91 RPRD2 ATL3 UBE3C DIDO1 ANKRD28 RNF111 DOT1L TLN1 ORAI1 DPP9 ITCH VPS13D POLE PI4KA GTF3C2 FUBP1 TPST1 GALNT10 ZNF438 UBR5 MTMR3 IFT81 ZNF516 PTPN23 DGKD BRCA1 GTF2F2 COLGALT2 MCU PCNX3 SAFB2 ABCC5 PHF21A PHACTR2 SENP2 ZC3H3 RNF24 FRMD5 RHEB SSBP2 ATXN7 CNBP PIAS1 PSMD2 ZKSCAN5 KDM3B KANSL1 CCNT1 NMT1 CRAMP1 AFAP1 TAPBP MYCBP2 RTEL1 AGMO C1GALT1 MRTFA FLRT3 TCF4 SMIM14 MSL1 OLA1 DOCK9 LMNB2 NEDD1 ANKRD11 SDHB DRG1 PTPRG MET NUP188 NEDD4L RALGAPA1 NAE1 FBXW11 C1orf159 MATR3 SIN3A RTF1 UPF3A RPGRIP1L NOL10 HGS PLOD2 HIVEP2 NIBAN2 HROB IP6K1 BANP NXF1 PPP2R3A UBXN7 RBMS2 VWA8 TMBIM6 UBAP2 AOPEP ATE1 DDHD1 MICU1 OGDH IFT38 COL24A1 CDK9 ATF7 ZBTB4 IPO7 NCOR1 SWAP70 TET2 AHRR VPS8 SMC3 MUSK SPATS2 OGA NFKBIL1 PBRM1 MELK GSK3A ZGPAT AP3S2 NFIC RSPRY1 ZNF148 GFM1 MAN1B1 ZNF200 ACTN4 FCHSD2 ACOX1 NUDCD3 MOB1A ACAP2 PPARD DCLK1 TAOK3 NEK10 CAD RECQL4 PKP4 EYA3 METTL16 FRYL RLF HIPK2 AFG2A DNTTIP1 FZD6 LSM14A AP3D1 SCN8A ELP3 DPP8 PVR PCNX2 ANPEP FAM149B1 OTUD7B GIT2 AREL1 ARHGEF2 SRRM2 DDX42 CPNE7 SPPL3 PDPK1 SOS1 ATAT1 AUTS2 HHIP ZNF318 LONP1 NRXN2 CPNE1 MAP7D3 NOSIP FAM193A GBF1 MACO1 FBXW7 TAOK1 EIF2AK1 PTPDC1 MCC ABCF1 RAB6A GON4L TET3 MCM9 PDIK1L MAST4 ERC1 CAMK2D CHKA OARD1 TLK2 WWC2 CSNK1D TRHDE NALCN DDX17 LIN54 TLK1 SDCCAG8 CBL USP40 ST13 ZNF512 PKIA DDX46 KDM1A RSRC2 SNX7 CHCHD6 RBBP5 WLS MIDN HSF1 HNRNPUL2 PTPN12 RUNX1 METAP1 BTBD10 RBBP6 ZSWIM4 SPPL2B MLH3 GBE1 TOM1L2 HSPH1 KIFC1 DAPK3 CHD9 SH3GL1 RASA3 USP5 NKTR SEC14L1 USP48 ABCC1 SUPT6H MYOF MAGI1 NFATC3 RAD51B MB21D2 HMGXB3 PPP1R10 PRPSAP1 KIF15 CEP128 MCPH1 SYMPK SPAG16 GPBP1L1 MICU2 MIER2 SAFB ATP11B MLXIP SPTAN1 GLI3 CHD6 PPP3CB TRDN ATXN2 RCN3 RECK GLE1 ANAPC1 UNC13B MAP4 CEP83 HTT CBX5 ARHGAP29 SCAF1 CLIP1 FNBP1 LAMC1 PTBP1 MBD3 HIVEP1 ZCCHC14 VPS13B FLYWCH1 DENND1A RAPGEF1 GSK3B ARHGAP18 RPS6KC1 RALY HDLBP ITPR3 DIAPH3 RSF1 ZNF3 CEP126 PAFAH1B1 KPNB1 NECTIN2 SMG1 VPS45 GPHN ZSCAN21 STAG1 EVI5 ADAM12 TAOK2 FRMD4A CPED1 STAT3 STAT5B WDR70 KDM2A XPNPEP3 TLL1 IQCM DNM2 ZNF34 LIN9 NVL PPP3CC HHAT PDLIM7 SBNO1 GABRB1 TCF25 STK3 KIAA0232 GCN1 RNF38 MYO1C VPS53 SBNO2 AP2A2 NAV3 ECT2 PC PKD1 TFPI MIEF1 MTHFD1L FIG4 MAPK14 TELO2 ATRN ACIN1 KIF1B XRN1 LRRC17 ZNF41 COP1 IPO8 PRRC2B STK11 SUB1 NUP153 AGFG2 PTPRF MBD5 BBX PTEN BOP1 AUH ADAM17 LRRC59 DNAJC5 NT5C2 C8orf33 FGGY DGAT1 SMARCC1 SLC20A1 PIKFYVE CUL3 PPP4R2 SKIL VRK3 CTCF VEPH1 LRP1B LSM12 TGFBI BAX ARCN1 TCF12 WDR62 PPP6R2 SMC6 MAST2 CSK NINL EXT1 MEMO1 ATXN1 SCMH1 EHD1 CD55 FADS2 NEK7 TTC21B KIF1C DST MAP3K5 PHF20L1 DCTN4 RNF167 SEMA7A IDE NSRP1 RBM7 ANKRD17 SLC39A9 TPTEP2-CSNK1E PURA SATB2 RAB11FIP3 FBXO17 KCNQ5 XRRA1 ANKRD13D RBMS3 TRAPPC10 STAG2 IFT140 MECOM HOXB3 ZC3H14 ZMYM4 ORC2 RAD54B LRRFIP2 VEGFC SUFU SLC25A12 ETFA SMURF1 ARPC4 STX5 EIF3L WWTR1 STXBP4 ATP11C UTRN WDR64 AKT3 UBAP2L EHBP1 GOLGA1 OSBP2 JARID2 PXMP2 NEGR1 NPLOC4 WIPF2 RNF19A SLC35F6 PPM1G TSR1 PPP6R1 CASC3 PINX1 JPT2 TANC2 IFFO2 SH3D19 DGKB PLCB1 RAP1GDS1 DCUN1D2 TP63 TNRC6B CCDC178 CDK16 PTPRM BMPR1B IL1RAPL1 LPAR1 MRPS23 PTP4A2 NPTN APBB2 RPS6KA6 SMARCA4 KMT2A SLC38A1 AP3B1 ABL1 PSMD12 TSC2 PELP1 JMJD1C KIF18B COA1 DNAJC16 ERCC1 STARD9 COX5A PBX3 NFXL1 CARM1 TBC1D19 LSM2 SETD2 ATF7-NPFF ASAP2 PPFIA1 SPIN1 FEZ2 ZKSCAN1 SHKBP1 ITGB5 RUNX2 WNK1 USP32 IGF2BP3 B4GALT5 NUTF2 HDAC9 TONSL TCF3 ABI3BP CSTPP1 SF1 PITPNB DOCK11 LTBP2 HERC4 CIZ1 CRIM1 RNF144A RUFY1 SPEN CEP72 RANBP17 LPP LRCH3 PDLIM5 PARN FOXO3 EPG5 RPS6KA3 CEP170 CRPPA MPDZ GNPDA2 ABCA1 ADCK5 OPA3 CEP350 AGFG1 TBC1D32 NUSAP1 CEP78 LRBA EEF1D TNRC18 SREBF2 SLC8A1 SEC23IP SUMF1 TRAF2 PRPSAP2 SYNRG FN1 SLC4A4 BLTP3B ANTXR2 EP300 PSMD1 TRPM4 TRA2A RBM14 RABEP1 CLCN7 MROH1 ENOX1 CAP2 SRRT CCNF SPOP NUMA1 ASF1A SDK1 SMYD3 PECAM1 ADAR TIAL1 GALNT1 STX12 ZHX3 AP2A1 YY1 DDX39B MAP2K2 ENG GNAI1 PTPRU MAML2 CRADD PACRG SLC7A5 CD109 RRBP1 TMEM265 GLIS3 SEMA5A EIF4B FOXJ3 PXN STX7 SMOC1 UHRF1 KDM4A ATP2B1 ZNF251 IGF1R AFDN FASN SEC31A PDXDC1 RBFOX2 LCOR ANO10 PSMD13 ABCA5 LRPPRC ARMH3 ERI2 PMPCA RAB10 ASCC3 ENTPD4 CLK4 KIF2C ZDHHC7 USP3 ACLY AKAP9 NSD1 FGD6 ANKS1B GMDS TCERG1 INPP5F PPP5C FBXO42 DOCK1 CCDC88A SRCAP NREP KMT5B QTGAL PRICKLE2 RNF145 AGO3 ABCC4 KHDC4 FOXP1 ARNT STXBP1 ENAH PUF60 USP34 AP2B1 GNB1 RBM5 HIVEP3 UBR2 TM9SF2 YLPM1 ABR SLIT2 CSNK1G1 TAF1B RAD54L2 CIAO3 PLCL2 PPFIBP1 DDR2 RAP2A UXS1 CREBBP EPHA5 NFIX CAST NCOA1 IRAK1 ASH1L ASPH PALS1 ADGRL4 PFDN1 PCDH9 PLEC SFI1 LRRC14 CCDC82 ITGBL1 NFIB ETS1 SLC27A4 PARD3 SF3A1 LUZP1 ZSWIM5 SRGAP1 KNTC1 CDK11A MAP3K20 NRP2 LIMD1 CCDC137 MACF1 CAPN1 FAF2 FANCA CAMTA1 ANKRD10 SLC12A9 RRN3 RSRC1 CDA BRIP1 RNF150 RERE SMC5 GTF2I TAF6 RABL6 ADAMTS6 ZNF214 FANCD2 CNOT6 MAP3K4 IL1RAPL2 PPP1R12B PAWR SNTG2 TNKS2 TMEM117 BMP2K WDR19 GULP1 MGAT1 MADD TSC22D1 HECTD4 RASA2 INO80 SIRAL1 GPATCH2 SBF2 ADD1 BAZ1A PTBP2 CTNNA1 RETREG3 RUBCN MED16 ERGIC1 MOB1B FKBP5 SEPTIN10 TANGO6 KCNT2 MTREX MBNL1 KAT7 PTPRQ KAT6A ANKRD36 ZNF680 CNTNAP2 HK1 KMT2C TRPC4 MOK CPSF1 PHF10 NUMB RCOR1 ANKRD36C FARP2 ATAD3B VPS51 FAM91A1 G2E3 REV1 CSNK1G2 QTMAN ARIH2 ADAMTS3 CAMSAP1 DENND1B TRIO POT1 UHRF2 ATP6V0E1 ARHGEF17 BTBD9 NECTIN3 USP37 FAM3C CUEDC1 AIG1 MDC1 TTC33 PSG8 CFAP251 CORO1C UBR3 PHRF1 NCKAP5 NOTCH2NLC PCED1B EXOSC10 KCNMA1 AXL QKI CHD1 HECTD2 HYOU1 GNA12 CLASP1 NUDT3 ANKHD1 TUT4 DAZAP1 WDR35 CDC73 DNM1 LCLAT1 CCNL2 TRAPPC9 RAD21 NCOA6 MICB IHO1 SLC10A7 TBL1XR1 PRKAG2 H2AZ2 THRAP3 HERC1 C2CD5 NTSR1 COL6A3 PACSIN2 LRRFIP1 STXBP5 ZNF7 CARD8 MAD1L1 PACS1 TOX CALD1 BAZ2B TEX2 IQGAP1 PCGF5 ZBTB20 RASSF8 IGF2BP2 ARL3 NF1 UQCC1 CINP STX18 SCAI SLK DUS2 YTHDF1 TP53BP2 CSNK1G3 RORA PDE4DIP CDK15 PHACTR4 SNRNP70 MPHOSPH9 ATM CCDC47 DIAPH1 OTOGL KANK1 DPF2 PAK2 SMARCA1 UACA SEC16A SUCO NRF1 SIPA1L3 ZNF805 DNAJC13 R3HDM2 UBR4 BAZ1B MUS81 PDCD6IP GIGYF2 AHR CREB1 FOCAD DCPS RPS10-NUDT3 NCKIPSD ATAD3A QRICH1 CRTC3 USP4 LRSAM1 CDC42BPB RELCH SUPT5H ARHGAP35 MARK3 GATAD2A PAG1 TPCN1 NADK CCDC171 MED25 PRR12 NAA25 SPIRE1 SLC38A10 CHD2 FOXN2 BAZ2A SSH2 FAM13A SLBP ZCCHC7 SP100 CLIC1 ZFAND4 MAPK8IP3 HIP1 RTN3 TMEM80 DYNC2H1 ENSA SELENOI PRKACB SCAF8 NCAPD3 HYCC1 C2CD3 HP1BP3 UPF1 PEAK1 NSD2 OXR1 KIF22 FSTL5 SLC20A2 SND1 SP1 RBAK-RBAKDN SBF1 DOCK2 FTO MLIP PRIMPOL CALHM4 EPHB4 GRM5 PUM2 SYNE2 NLGN1 DYRK1A ATAD2 RAB7A SHC1 MECP2

Column: 41467_2025_63017_MOESM4_ESM.xlsx-F6_A_overGrowth_AdMSC-geneName
Genes (1176): GBE1 SUGCT PRRC2A PIEZO1 CIRBP CAPN1 SYNPR CASC3 SMC5 CDH12 TRDMT1 AFG2A XPO6 ABCC4 CUL1 DUS2 AP2A1 SIK3 GMPS NBAS CALD1 TMEM175 MAP3K2 SYNE2 MCM9 LARP1B ATXN2 GRK5 AP3S1 CEP85L NR3C1 CDH11 PCNX3 HDGFL2 PSMD14 ANK2 DNM3 SMARCA2 EHBP1L1 ATRN UVRAG INTU TM9SF2 DDX10 RAI14 CLCN3 NAF1 RTN4 FGGY SRRM2 ZNF148 BRD10 NTNG1 DIPK2A HERC1 FMN2 PRKN WRN POLE PRSS12 RBMS3 SAMTOR LPP MEOX2 MCM3AP PRKG1 SLC16A7 RDX PPARG ITGBL1 MAPK8IP3 SPAG9 CDC73 TNRC6B PALLD GPATCH2 TENM2 ITGB3BP DDX31 CNST TRPS1 EPC2 TRIP12 WDR36 UGGT1 RNF141 PCNX4 TPCN1 PPP3CA PAFAH1B1 CLASP2 USP10 SDK1 ST13 RABGEF1 RBL2 FRMD6 TCF4 DYM LRRC40 PRKCI CYRIA HDAC9 GTF2I FXR2 FBXO31 STXBP4 DOCK5 UBA6 LMNA POLN GLG1 KDM6A SMG6 SAFB2 AHRR NAV3 MAGI1 PRRC2B JMJD1C ZCCHC14 EXOC5 GAK ACOX1 UACA TUT4 AGBL3 PRPF6 COBLL1 LRP1B CEP170 NAA15 PDE7A SPTAN1 XRCC5 ZFR CRAMP1 USH2A ATP11B TRIM33 CNOT9 TIAM2 TNS1 NUDCD1 FPR1 NUP205 MORF4L1 VPS13B DNAJC1 NAV1 TBCK DLC1 FAM120A ADK CBLB WNK1 SEPTIN2 KDM3B HORMAD2 MED13L OLA1 GLI3 PRKCA MAP4 CARMIL1 EZH2 CDKAL1 TRAF2 CORO1C SPRED1 MSRA LTBP3 PRORP ARHGAP24 CUX1 GBA2 ZBTB20 SERPINE1 NBPF1 SLC25A24 FAM120B RNF20 FANCA TBC1D23 RNF111 PIGK LARP1 PSD3 CNBP HAUS3 IFRD1 BABAM2 TLK2 PCGF3 NT5C3A TBC1D31 KIAA1217 PARVB FAM193B SP100 FBXO8 RCN3 CDC16 ADD3 SSC5D PRKAR2A CFAP251 ZKSCAN1 SLC10A7 ARL5A PBK YTHDC1 PLEKHA3 RBM23 POLA1 ALCAM RNF168 ARIH2 CAMTA1 TLN1 PGM5 GBF1 BNC2 KCNAB1 WAPL POU2F2 TBC1D10B SORT1 MPC2 VEPH1 PRKACB LAMA4 PLEKHA5 FBXW7 CFH GNAQ GPATCH8 RPA3 ENG ARID1A FUBP1 ACSL3 RAD18 STK3 NASP EXOC2 RPGRIP1L MKLN1 CNOT6 TAX1BP1 NUP155 PML CLPB SYNE1 BPTF UBE2J2 PCMTD1 SCAPER NSMCE2 PDLIM7 UBR3 NCOA1 TET2 ZNF423 RNF115 SARDH LIMS1 TAOK1 MYCBP2 AFF4 LSM12 TGFBR3 SPOP DMD CAD MTA1 DIAPH3 EIF2B3 KANK1 DLG2 COL16A1 PIGQ MGA RNF123 KLHL2 MLLT10 SNAPC4 ABL1 MTMR6 DCAF5 PTBP3 ARID2 EPRS1 LSAMP PKD1 STAG2 LCLAT1 PPP3CB SKIC3 TCAF1 SMIM13 MYLK DHX8 ABHD18 ANKRD17 ANKS1A GANAB ST3GAL3 TMEM131 ANO3 UBR4 SNX29 SESTD1 FAM168A ASB3 SGCD THRAP3 SASH1 CDK15 ARMC8 LRSAM1 ITGA5 POU2F1 USP47 FAM174A HMCN1 CACNA2D1 EFR3A NCOR1 MEMO1 STT3B ADAM9 TMEM135 SEMA5A LONP2 IL6ST MAP2K6 SETD2 ANTXR1 GXYLT1 RAB3GAP2 NOL10 SMYD3 AFAP1 UBE2H DNAJB6 RBM33 SPPL3 KNTC1 SRFBP1 MFN1 BBS7 ZC3H11A FAM13A SERINC2 ERC1 FXR1 VRK2 CHD1 TACC2 KHDC4 KCNT2 RERE NEK7 TNFAIP8 ADD1 VPS41 CNTNAP2 ATF2 PLD1 SBNO2 RPTOR PLPP1 EXO1 CSRNP3 SUN1 PLEC TCF3 MINK1 PHIP INTS11 SSBP2 CDK17 EBF2 NCKAP5 TMEM65 FOCAD BRCA1 PGM2L1 PRKD3 FASTKD1 FMNL3 UBAP2 SOX5 FIGN PDE4D PLA2G4A CREB3L2 STAT6 DCLK1 USP48 LRBA MGAT5 ZNF251 SETBP1 PTPN14 LIN7A EHMT1 CARM1 ZNF532 TRPM4 SMC1A AGO3 AP3D1 ANXA10 NELFB BRD4 ECT2 BIN3 PSMD1 GPM6B REV3L EIF4G3 CDC27 DAZAP1 DYNC1H1 ELOVL6 FARP1 SLAIN2 SDCCAG8 USO1 ADGRL2 ZNF407 LNPK SPDYE3 MAPK1 RRAS2 ADAMTS2 ZFHX4 CDK5RAP2 STK17B IL33 MSH5 HSPG2 VPS13D NBDY WDR7 DR1 ARMH3 SEC16A LOXL3 MECOM NACC2 ROBO1 NIPBL KCNMA1 CRK CLMP ARID4B ZHX3 CEP57L1 ATE1 EYS WDR62 RNF213 EEA1 PTK2 PPP1R12A MICU1 MBNL2 SZRD1 CDH2 TCEA1 AKAP6 BIRC6 SEMA3A CDYL PTEN DDI2 INPP4B KIF1B NEO1 MECP2 IFT81 DAG1 GLT8D1 MTX2 CCDC112 MBNL1 METTL16 PPP3CC ZNF638 SYMPK MAP3K20 TTLL5 ITCH UTRN ST7 PBX3 SSU72 TAPBP MAPKAPK2 ACAP2 EPS8 CCNL2 RELCH RBM26 PUM2 UQCRH G3BP1 MAPK8 ABCC1 ARHGAP10 CHAF1A VPS8 TENT2 LHFPL3 PKIA GRAMD1B BAZ1A EP300 CPNE3 FOXK1 CSNK1G3 UQCC1 GRM1 IMMP2L PRPSAP1 RUNX2 RBM6 CCDC88A RBMS2 RANBP17 MAP3K4 PIP5K1A LIMA1 SUFU RYK ERCC1 PDGFC MBD5 SHOC2 MGLL C11orf65 MYO9A USP34 GATAD2A PRKDC PTPRQ RNF24 ASPM FOXJ3 NFIA RASA2 CIT SBF2 PRPF8 UPF2 TMEM204 GRB2 SP1 MYO9B GRK6 KIF1C USP45 NEGR1 RSF1 RCOR3 ASPH CHKA FBXL4 RAPGEF1 SIN3B FIP1L1 ROCK2 LAMB1 CAPZA1 JPT2 MPHOSPH9 BMPR1A ERI2 GUCY1A2 SH3BGRL DGKB GON4L GPR176 FOXN2 NT5C2 PCID2 L3MBTL3 MSL1 SPRYD3 VCL METTL15 IKZF2 VPS13C LNPEP PARN TOP2A OXR1 TRPC4AP UQCC5 INPP4A EGR3 RAD21 CREBBP NFIX CDC14B XPR1 FBXO42 TFPI NSD3 SPC25 AKAP13 TAOK3 ADGRL4 SOD2 COP1 COL5A2 DNAAF9 HYCC1 CNTN5 ZNF276 GCFC2 KIAA0586 ARK2N SLC4A7 TSHZ2 SCAF11 EGFR LYST SEPTIN9 UNC13B AGMO ITPR1 SART3 POLH VMP1 FUT8 ACSL4 PARD3 NEMP1 ANO6 KLF12 ZGRF1 NSMAF HROB UTP25 EPG5 DDX42 STK38 RAP1GDS1 MAPK10 SCYL1 PACS1 PDXDC1 RUFY1 FRMD8 ELL ARHGAP42 ATXN7 COG6 PAN3 CDC42BPB TASOR2 TASOR PPP4R3A TNRC18 GNAI3 SMC6 CACNA2D3 MACF1 MRTFB TRAPPC9 ATP11C ADAMTS6 FRAS1 CHN1 SCAMP4 TRIM37 SIN3A RBPJ DNMT1 SMC2 UBR5 ZFPM2 NUMA1 ATM VRK1 POT1 SLF2 COL25A1 PRDM5 COPA VPS45 WWC2 CBFB MARCHF1 PPFIBP1 PRKD1 SIPA1 GJC1 OXCT1 WDFY1 REV1 SMC3 R3HDM2 ARNT EBF3 RNF121 PGPEP1 GPHN CHD2 HSD17B4 FARP2 RASAL2 VTI1A KHDRBS3 PSPC1 AK5 SERPINF1 STAT3 STK11 SMYD4 MOB1B ABCE1 ZNF512 TUBA1C SLC9A9 SMCHD1 LHFPL2 ESPL1 ZNF521 CSAD ATG7 ASH1L ACBD6 ARID3A DENND2C HLTF TSC2 BMP2K NME7 DSE KLHL5 FER CBX5 GMDS USP37 NFX1 SNX5 RFX3 SAE1 AGAP1 ATF7-NPFF PHF20L1 LAMP2 SND1 LRRFIP1 HIBADH MAML2 NAA38 ASAP1 ZMYND8 TRAPPC10 BMPER BCL7C CUBN ROCK1 SRBD1 PLS3 PFKFB4 NLGN1 GAPVD1 OGDH CAMK1D ZGPAT PTPRA PUM1 CEP290 PTPRK TMA16 SPECC1 HACE1 ZSWIM6 FMN1 LCOR SGCE AUH CHD9 KDM2A LRMDA UBR2 RNF145 MVP SHTN1 LTN1 ANAPC5 MON2 RREB1 ORC3 PELI1 BCAT1 INO80 NOSIP BCAS3 AUTS2 ARHGEF12 PNKD ETNK1 MAST4 FNDC3B ANKRD36C GPD1L HPRT1 HMMR UBE2E2 SEC24D PIBF1 KIF13A SLC9A7 SPRED2 RNGTT NAP1L4 NLGN4X PDE3A LMBRD1 NBEA EYA3 RABL6 LSM14A DIAPH1 RAB3GAP1 GPSM1 DPP9 PDZD8 GNA12 TRPM3 DCTN4 FRMD4A SRCAP DDB1 ZNF800 SLC35F5 CFAP20DC DYNC2H1 SMARCC1 DIP2A HTT PAK2 FOXK2 NAPB SBF1 UTP20 SMARCA1 PCSK5 INF2 CEP20 NBEAL1 PCBP2 RALGAPA1 NR3C2 FAF2 RBFOX2 PIGU ARIH1 DCUN1D3 FAM193A SF1 LIFR SYN3 OTUD7B NFIC TANGO6 MTCL2 ATF7 PRCC KPNA6 MID1 JARID2 AKT3 TRRAP CENPE SNX25 BICRAL KIFC1 RBM5 CPEB4 PPA2 STXBP1 PHLDB2 CLIC4 HIVEP2 BMPR1B SP2 ATP6V0A1 UQCRC1 ZNF280C EIF4G1 RAD51C PIKFYVE EPS15 RARA ATG5 MIGA1 RNPS1 MAPK14 ESYT2 BAZ2B SIK2 CNOT2 ANTXR2 AGFG2 PHF21A ADAM12 BLTP3A DDAH1 ODF2 FGF14 EBF1 MBD2 CDK6 GMEB2 MALT1 PHF14 CCDC7 PTPN12 CTDNEP1 IFT140 SP3 ZW10 HELZ PBX1 RGS17 NSD1 DNAL1 IFT80 NUDCD3 SUPT5H MAP4K3 MAGI2 SPEN PLAC1 ZC3H6 STAT5B PTDSS2 CHORDC1 NFATC3 PHKB P3H2 PDE9A SEPSECS CNOT6L TOM1L2 DST PRR12 MFF GPD2 LARP4 DIP2B CPTP TATDN1 NCOA2 IQCJ-SCHIP1 ASCC1 SMURF1 CCDC57 YWHAE HRH1 HNRNPUL1 DOCK1 ANKRD11 FBXL13 M1AP APPL2 RORA ATP13A3 SPIDR TMEM131L CTCF PTPN9 SPEG ADGRG6 KANSL1 ADAM10 RHEB TOPBP1 MEF2C PDCD6IP MRTFA STT3A PREP FAF1 KTN1 HSF1 MTREX CAMSAP2 ARHGAP21 SLC38A9 SEC31A IL6R FKBP5 PACSIN2 MRPL52 CLCN7 NFAT5 SH3GLB1 PWWP3A WTAP LRCH1 PLAA RECK TCP1 LRRC23 FRMPD4 BCAR3 PIK3CB SLC25A14 APC PRDM2 COL6A2 RABEP1 PPP6R3 BZW2 LRRK1 RACGAP1 CAPZB ROBO2 FAM76A PLCB4 STK4 CCDC82 PDLIM5 TBC1D5 ARID1B MACROH2A1 LAMA2 ZFX MACO1 SPART SCFD2 MCPH1 SCARB2 EHBP1 CLTC WDFY3 SMG1 ZNF618 CXCR5 PDSS2 PDE1A DOCK10 ENOX2 DICER1 ALG14 ILRUN PBRM1 RAPGEF6 PPP2R2D PTGFR PTBP1 PKP4 SPOPL KMT2C AP3S2 COL5A1 RAPGEF2 YTHDF1 WASF2 PANK3 EEF1D OSBPL9 RAP1A ECPAS GATAD2B MMP16 UBE3C PARVA MACROD2 ARHGEF10L NCOR2 DLG1 NHSL1 FCHSD2 PTPN1 PARD3B SAFB HAGH NUDT3 FBXL17 SERAC1 DIAPH2 GHR PIK3CA TBC1D8B DOP1A NUP98 PTPRD BAHCC1 IP6K2 EPS15L1 SPIRE1 P4HB CYLD PTPRG STAC DOT1L PTGES3 LIMD1 CALCOCO2 MCU NEK1 PHC3 QRICH1 ARHGAP26 CAPZA2 CENPC CBL MAST2 MROH1 ICE1 NDUFS4 PITPNA ATXN10 CEP128 FOXP1 PAPOLA ORC5 CDC40 RPS6KC1 CPED1 PTBP2 NPLOC4 IQGAP1 ATN1 PDHX ENAH IL1RAPL1 PCDH9 MYOF SPATS2 MAGI3 TBC1D1 PPIG SKI LRP1 HIVEP1 MARK3 HMBOX1 DVL1 PHF3 CDK14 PRDM1 RRN3 YLPM1 KCNK2 SLIT2 ANKRD28 BACH2 AHI1 STXBP5 RSRC2 SH3RF1 TWF1 PPP6R2 NCKAP1 ABCA13 CHCHD6 NFIB STX2 CIP2A USP24 BRIP1 PIP5K1C RNF216 DPYD
